Gene lists read by software from the paper's tables and supplementary files (Rummagene). Names were converted to human gene symbols, whatever the organism studied; row order is not kept.

Genes (1809): A2ML1, AADAC, AADACL2, AADAT, ABCA12, ABCA5, ABCB4, ABHD10, ABHD2, ABHD5, ABI2, ABI3BP, ABLIM1, ABTB3, ACAA2, ACER1, ACHE, ACKR1, ACKR4, ACLY, ACP3, ACP5, ACSBG1, ACSS1, ACTR3C, ADAM2, ADAM22, ADAM28, ADAM33, ADAM9, ADAMTS1, ADAMTS15, ADAMTS2, ADCY2, ADCYAP1, ADD2, ADGRD1, ADGRF4, ADGRL3, ADH1B, ADIPOQ, ADIRF, ADM5, ADORA3, ADTRP, AFF4, AGK, AGMAT, AGPS, AGR2, AHNAK, AHNAK2, AKAP12, AKIRIN2, AKR1B10, AKR1C1, AKR1C3, AKT2, AKT3, ALDH3A1, ALDH3B2, ALDH5A1, ALOX12, ALOX12B, ALOX15, ALOX15B, ALOXE3, ALS2CL, ALX1, AMBRA1, ANAPC5, ANK2, ANK3, ANKRD10, ANKRD22, ANKRD30B, ANKRD30BL, ANKRD35, ANKRD37, ANKRD44, ANKRD7, ANLN, ANO1, ANO9, ANXA1, ANXA10, ANXA3, ANXA9, AOPEP, AP1G2, AP1M2, AP1S2, AP2B1, APBA2, APCDD1, APELA, APOC1, APOC2, APOE, APOL6, APP, AQP3, AQP5, AR, AREG, ARG1, ARHGAP26, ARHGDIA, ARHGEF2, ARHGEF28, ARHGEF37, ARHGEF40, ARID2, ARK2C, ARK2N, ARMC8, ARPP21, ASAH2B, ASAP3, ASB4, ASPA, ASPH, ASPM, ASPN, ASPRV1, ASS1, ASTN2, ATAD2, ATF1, ATF6B, ATM, ATP11A, ATP13A3, ATP13A4, ATP23, ATP2C2, ATP6V0A4, ATP6V1B1, ATP6V1C1, ATP6V1C2, ATP8B2, ATRNL1, ATXN7L1, ATXN7L3B, AURKA, AUTS2, AWAT1, AXIN1, AZGP1, B3GAT1, B4GALT6, BAG2, BAGE, BAMBI, BASP1, BAX, BAZ1B, BBOX1, BBS9, BCAN, BCAS4, BCAT1, BCKDHB, BCL11A, BCL11B, BCL2A1, BCL2L10, BDKRB2, BEND4, BET1L, BHMT2, BICD1, BICDL2, BIRC5, BIRC7, BMAL2, BMP8A, BNC1, BNIPL, BOC, BPIFC, BPY2, BRIP1, BSPRY, BST2, BTBD18, BTC, BTN2A1, BUB1, C12orf76, C15orf62, C18orf54, C19orf33, C1GALT1, C1QA, C1QB, C1QC, C1QTNF12, C1QTNF7, C1orf116, C1orf210, C1orf53, C5AR1, C5orf46, C5orf58, C5orf63, C6orf132, C6orf141, C7, CA12, CA2, CA6, CA8, CABCOCO1, CACNB2, CACNB4, CADM4, CALHM6, CALM1, CALML3, CALML5, CALU, CAMK1D, CAMKMT, CAMSAP3, CAPN10, CAPNS2, CARD18, CASD1, CASP14, CASZ1, CAVIN4, CBLC, CBX4, CBX5, CBX8, CC2D2A, CCAR1, CCBE1, CCDC102B, CCDC106, CCDC125, CCDC171, CCDC3, CCDC30, CCDC50, CCDC68, CCDC7, CCDC80, CCDC82, CCDC85A, CCDC88A, CCL19, CCL20, CCL22, CCL27, CCN5, CCN6, CCND3, CCNF, CCR10, CCRL2, CD163, CD180, CD1A, CD1B, CD1C, CD1D, CD207, CD22, CD24, CD300A, CD300LF, CD320, CD36, CD37, CD38, CD80, CD84, CD86, CDA, CDC25A, CDC45, CDC50B, CDC6, CDH1, CDH13, CDH19, CDH26, CDH3, CDHR1, CDK1, CDK2, CDKAL1, CDS1, CDSN, CEACAM19, CEACAM5, CEACAM6, CEBPZOS, CELF4, CENPE, CEP126, CEP19, CEP57L1, CEP68, CERS3, CES4A, CFAP251, CFAP70, CFAP96, CFD, CFI, CFL2, CFLAR, CFP, CFTR, CHAD, CHD7, CHGB, CHI3L1, CHL1, CHM, CHMP4B, CHMP4C, CHP2, CHRM3, CHST11, CHST6, CHST7, CHST9, CIDEA, CKAP2L, CKS2, CLCA2, CLCA4, CLDN1, CLDN4, CLDN8, CLEC12B, CLEC2B, CLEC4G, CLGN, CLIC3, CLIC4, CLIP1, CLPTM1, CLSPN, CLTB, CMA1, CMKLR2, CMTM6, CNFN, CNGB1, CNKSR1, CNST, CNTN1, COBL, COG2, COL13A1, COL17A1, COL1A1, COL1A2, COL20A1, COL21A1, COL3A1, COL4A5, COL4A6, COL6A5, COL6A6, COL7A1, COL8A2, COPB1, CORIN, COX7B2, COXFA4L2, CPA1, CPA3, CPA4, CPAP, CPT1C, CR1, CRABP2, CRB3, CRCT1, CREM, CRIP1, CRISP3, CRISPLD1, CRY2, CRYBG2, CSE1L, CSF1, CSMD1, CST1, CST6, CSTA, CTCFL, CTNNA2, CTNNBIP1, CTSG, CTSV, CTSZ, CTTN, CTXN3, CUL5, CWH43, CX3CR1, CXADR, CXCL13, CXCL14, CXCL3, CXCL5, CXCL8, CXCR4, CYB5R2, CYBRD1, CYGB, CYLC1, CYP17A1, CYP26B1, CYP27C1, CYP2C18, CYP2E1, CYP39A1, CYP3A5, CYP3A7-CYP3A51P, CYP4B1, CYP4F12, CYP4F2, CYP4F22, CYP4F8, CYP7B1, CYSRT1, DAAM1, DACH1, DAPL1, DCBLD2, DCD, DCDC2, DCLK1, DCLK3, DCN, DCSTAMP, DDX17, DDX3X, DDX50, DEFB1, DEGS2, DENND1B, DENND2C, DEPDC1, DEPDC1B, DGAT2, DGKZ, DHCR7, DHFR, DHX37, DIAPH3, DIO2, DIRAS1, DKK3, DLG5, DLX3, DLX5, DMKN, DNAH2, DNAJB4, DNAJC10, DNAJC12, DNAJC22, DNAJC27, DNAL1, DNALI1, DNASE1L2, DNASE1L3, DNASE2, DNMT3A, DOCK4, DPH6, DPP10, DPP6, DPP9, DPT, DPY19L1, DRAXIN, DSC1, DSC2, DSC3, DSG1, DSG3, DSP, DST, DTNA, DTX1, DTX3, DUOX1, DUOX2, DUOXA1, DUSP19, DUSP4, DUSP6, DYNLRB2, DZIP1, E2F5, E2F7, ECE2, ECHDC2, ECM2, ECT2, EDN3, EDNRA, EFCAB6, EFHB, EFNA3, EFS, EGFR, EGLN1, EGLN3, EHF, EIF1AY, EIF3F, EIF4G2, EIF5A2, ELF5, ELL2, ELMO3, ELOVL2, ELOVL3, ELOVL4, ELOVL7, EMC1, EMCN, EMILIN1, EML1, EMP2, EMX2, ENDOU, ENO2, EPB41, EPB41L2, EPB41L3, EPB41L4A, EPB41L4B, EPB41L5, EPCAM, EPG5, EPHA3, EPHA6, EPHB6, EPHX3, EPN3, EPOR, EPPK1, EPRS1, EPS8L1, EPS8L2, ERCC6L, EREG, ERI1, ERICH5, ERICH6, ERO1B, ESCO2, ESRP1, ESYT3, ETS2, ETV1, ETV4, ETV5, EVPL, EXOSC2, EXPH5, EYA1, EYA2, EYA4, F2RL1, F2RL2, F3, FA2H, FAAH2, FABP5, FAF1, FAM107A, FAM110C, FAM133A, FAM161B, FAM167B, FAM181B, FAT2, FAXC, FBLN1, FBLN2, FBLN5, FBN1, FBRSL1, FBXL13, FBXL8, FBXO32, FBXO5, FCAMR, FCER1A, FCGBP, FCGR2C, FERMT1, FERMT2, FETUB, FGF18, FGF2, FGF5, FGFBP1, FGFR1OP2, FGFR2, FGFR3, FKBP10, FLG, FLG2, FLOT1, FMN2, FMO1, FN1, FNDC3A, FNIP1, FOLR2, FOXD3, FOXM1, FOXN1, FOXP4, FOXQ1, FPR2, FRMD5, FRS2, FRZB, FSTL5, FUZ, FXYD3, FYB1, FZD10, FZD2, G6PC3, GABPB1, GADD45GIP1, GALK1, GALNT10, GALNT12, GALNT6, GALNT7, GAN, GAREM2, GAS2L3, GASK1B, GATA3, GATA4, GATC, GBP6, GCNT2, GDA, GDAP1, GDF11, GDF15, GDPD3, GFRA1, GGA2, GGT6, GIGYF2, GINS4, GIPC2, GJA1, GJB2, GJB3, GJB5, GJB6, GJC1, GLB1L3, GLDN, GLI3, GLRB, GLS, GLS2, GLTP, GLUD2, GLUL, GMDS, GMPR, GNA13, GNAL, GNB1L, GNG2, GNG4, GNGT1, GNLY, GNS, GPAT2, GPATCH11, GPATCH2, GPC1, GPD1, GPLD1, GPM6A, GPR107, GPR137, GPR158, GPR15LG, GPR17, GPR19, GPR4, GPR87, GPRC5B, GPRIN3, GPT2, GPX2, GRAMD2B, GREB1, GREM1, GREP1, GRHL1, GRHL2, GRHL3, GRIA3, GRIN2A, GRTP1, GSDMC, GSK3B, GSR, GSTA3, GSTA4, GSTO2, GTF2IRD2, GTSE1, H2BC9, H3C7, HAL, HAS3, HAUS8, HAVCR2, HCAR3, HDAC9, HEBP2, HEMK2, HES2, HES6, HEXD, HGD, HGF, HIBADH, HIP1R, HIPK3, HK3, HLA-DQB2, HLA-DRB4, HLF, HMGA2, HMGCLL1, HMGCS2, HNF4G, HNRNPLL, HNRNPU, HOOK1, HOPX, HOXA10, HOXA13, HOXB13, HOXB6, HOXB7, HOXD13, HPDL, HPGD, HR, HS3ST6, HS6ST2, HSD11B2, HSD17B2, HSD3B1, HSDL2, HSPB2, HSPB8, HSPD1, HSPH1, HTN1, HTN3, HTRA1, HYAL4, HYCC1, IBSP, ICAM1, ID1, ID4, IDE, IFFO2, IFI27, IFNLR1, IFT56, IGF2BP3, IGFBP2, IGFL1, IGFL2, IKBIP, IL17A, IL17B, IL18, IL1R2, IL1RAP, IL1RAPL1, IL1RN, IL20RA, IL20RB, IL22RA1, IL22RA2, IL26, IL31RA, IL36G, IL36R, IL36RN, IL37, IL38, IMPA2, INA, INAVA, ING1, INO80D, IRF6, IRX1, IRX2, IRX3, IRX4, IRX5, ISL2, ISYNA1, ITCH, ITGB3, ITGB4, ITGB8, ITGBL1, ITPR1, IVL, JAG2, JAM3, JUP, KCNAB2, KCNC2, KCND3, KCNE3, KCNIP3, KCNK1, KCNK3, KCNK6, KCNK7, KCNQ5, KCTD11, KCTD4, KDF1, KDM2A, KDM4C, KDSR, KIAA0513, KIAA1217, KIAA1671, KIF18A, KIF1C, KIF24, KIF6, KIF7, KIFC1, KIT, KITLG, KLC3, KLC4, KLF4, KLF5, KLF7, KLF8, KLHL20, KLHL24, KLHL6, KLHL7, KLK10, KLK11, KLK12, KLK13, KLK5, KLK6, KLK7, KLK8, KPLCE, KPNA4, KREMEN1, KRT1, KRT10, KRT12, KRT14, KRT15, KRT16, KRT19, KRT2, KRT23, KRT27, KRT31, KRT33A, KRT35, KRT5, KRT6A, KRT6B, KRT7, KRT75, KRT77, KRT78, KRT79, KRT8, KRT80, KRT9, KRTAP17-1, KRTDAP, KY, KYNU, L3MBTL1, LAD1, LAIR1, LAMA1, LAMA2, LAMA3, LAMB3, LAMB4, LAMC2, LAMP3, LAPTM5, LATS1, LCA5, LCE1B, LCE2B, LCE3D, LCN2, LFNG, LGALS2, LGALSL, LGR5, LGR6, LILRB1, LILRB2, LILRB3, LIMK1, LIMK2, LIN28B, LINGO1, LLGL2, LMAN1, LMF2, LMO7, LNX1, LOC389831, LONRF2, LOXL4, LPAR3, LRATD1, LRG1, LRP12, LRRC15, LRRC2, LRRC25, LRRC34, LRRC58, LRRC8E, LRRN1, LRRN4CL, LSM11, LSM14B, LSR, LTAP1, LTB4R, LTC4S, LTF, LXN, LY6D, LY6G6C, LY6K, LYNX1, LYPD3, LYPD5, LYPD6B, LYPD8, LYZ, LZTFL1, MAB21L3, MAB21L4, MACF1, MAF, MAGEA1, MAGEA10, MAGEA12, MAGEA4, MAGEA6, MAGEL2, MAGI1, MAL, MAL2, MALL, MALRD1, MAN1A2, MANEA, MANEAL, MAOA, MAP2, MAP3K12, MAP7, MAP7D2, MAP9, MAPK13, MAPK8, MARCHF1, MARCHF3, MARCO, MARVELD2, MARVELD3, MASP1, MAST2, MAST4, MAZ, MCEMP1, MCM10, MDK, MDN1, ME1, MEAK7, MEGF6, MEIOC, MELTF, MEOX1, MET, METRN, METTL21A, MEX3B, MFAP3, MFAP3L, MFAP4, MFAP5, MGAT2, MGST1, MICAL2, MIPOL1, MKLN1, MMP1, MMP10, MMP12, MMP13, MMP14, MMP28, MMP3, MMP8, MOGAT1, MPHOSPH9, MPI, MPP7, MPZL2, MPZL3, MR1, MRTFA, MS4A2, MS4A4A, MS4A5, MSANTD4, MSI2, MSMB, MSR1, MSS51, MST1R, MSTN, MTRF1, MUC1, MUC15, MUC20, MUCL1, MUSK, MXRA5, MXRA8, MYBL1, MYEF2, MYL12A, MYLK3, MYO5B, MYO7A, MYO9B, MYOF, MYOZ2, MYZAP, N4BP2L1, NAA15, NANOG, NAV3, NCAPG, NCAPH, NCBP2, NCEH1, NCKAP5, NCLN, NDC80, NDRG4, NEBL, NECTIN4, NEK2, NEK9, NEXMIF, NFATC2, NFIB, NFIX, NGEF, NGFR, NHS, NHSL3, NIPAL2, NIPAL4, NKAPL, NKD2, NKTR, NKX2-2, NLGN4Y, NLRP1, NLRP2, NMU, NNT, NOL4L, NOS1, NOS3, NOX4, NPHP1, NPNT, NPW, NQO1, NRG2, NRP2, NRROS, NSD1, NSD2, NT5C, NTRK2, NTS, NUF2, NUP153, NUP58, NUP62, NXPE3, NXT2, OBSL1, OCLN, OGA, OGDHL, OGN, OLFM1, OLFML2A, OLR1, OMD, OR2M4, ORC4, ORC5, OSGEPL1, OSGIN1, OSR1, OSR2, OTUB2, OVOL1, OXR1, P2RX5, P2RY14, PABPC1L, PADI1, PAK6, PALMD, PAPPA, PARD6G, PARM1, PATJ, PAX9, PBK, PBRM1, PBX1, PC, PCCB, PCDH10, PCDH19, PCDH9, PCDHB13, PCDHB5, PCDHGB7, PCLAF, PCOLCE2, PCP4, PCP4L1, PCSK2, PDAP1, PDE4D, PDE4DIP, PDGFRA, PDK4, PDLIM4, PDLIM5, PDLIM7, PDZD2, PDZK1, PDZK1IP1, PEG10, PER2, PERP, PEX13, PF4V1, PGAP6, PGC, PHACTR1, PHF12, PHF5A, PHLDA1, PHLDB2, PI15, PI3, PIAS2, PID1, PIK3AP1, PIP, PITPNC1, PITPNM3, PITX1, PKDCC, PKN1, PKNOX2, PKP1, PKP3, PLA2G3, PLA2R1, PLAC9, PLAGL1, PLAT, PLAUR, PLCB4, PLEKHA2, PLEKHA6, PLEKHG2, PLIN1, PLIN4, PLK4, PLLP, PLOD2, PLSCR1, PLSCR2, PLXDC2, PLXNA1, PLXNA4, PLXNB3, PM20D1, PMEPA1, PMP22, PNLIP, PNLIPRP3, PNMA8A, POF1B, POGK, PON3, POPDC3, POSTN, POU2F3, POU4F1, PPBP, PPFIBP1, PPL, PPM1E, PPM1J, PPP1R12B, PPP1R13L, PPP1R14C, PPP1R36, PPP1R9A, PPP2R2C, PRAME, PRDM13, PRDM16, PRDM6, PRELP, PRICKLE3, PRKAA2, PRKAR1A, PRMT1, PROM2, PRR7, PRRG3, PRRG4, PRRX2, PRSS2, PRSS23, PRSS27, PRSS3, PRSS33, PRSS53, PRSS8, PSAPL1, PSMG4, PSORS1C2, PSPH, PTGER3, PTGFR, PTGS1, PTGS2, PTK6, PTN, PTP4A1, PTPN1, PTPN12, PTPN21, PTPN22, PTPN3, PTPRF, PTPRG, PVR, PYDC1, QSOX1, RAB12, RAB20, RAB23, RAB25, RAB27B, RAB3B, RAB3IP, RAB5C, RAB7B, RAB9B, RAET1E, RALGAPA2, RANBP3, RAPGEFL1, RARA, RARRES1, RASGRF1, RASSF10, RASSF4, RASSF6, RASSF8, RBL2, RBM33, RBM46, RBPMS2, RCAN2, RCN2, RDH12, RDH13, RDX, RENBP, REPIN1, RERE, RERG, RERGL, RFC3, RFC5, RFPL1, RGCC, RGMB, RGS1, RGS13, RGS20, RHBDL2, RHCG, RHD, RHEB, RHOB, RHOBTB2, RHOD, RHOQ, RHOV, RIMS2, RIMS3, RIPOR3, RNASE7, RNF125, RNF128, RNF145, RNF150, RNF180, RNF182, RNF213, RNF217, RNF39, RNFT1, RNFT2, RNGTT, RNPC3, ROBO3, ROCK1, RORA, RPAP3, RPP30, RPTN, RRAS2, RRM2, RSPO4, RUNDC1, RUNX1T1, RXFP1, S100A10, S100A12, S100A14, S100A2, S100A4, S100A7, S100A7A, S100A8, S100A9, S100P, S1PR3, S1PR5, SACK1A, SACK1B, SACK1C, SACK1F, SACK1G, SACK1H, SAMD9L, SARDH, SARM1, SBNO2, SBSN, SCARA5, SCD, SCEL, SCGB1D2, SCGB2A1, SCGB2A2, SCIN, SCN4B, SCNN1A, SCNN1B, SCNN1G, SCUBE2, SDC1, SDK2, SDR16C5, SDR42E1, SDR9C7, SDSL, SEC22C, SEC24A, SEL1L3, SELE, SEMA3A, SEMA4C, SEMA6A, SEPTIN11, SEPTIN6, SEPTIN9, SERPINA1, SERPINA12, SERPINB13, SERPINB2, SERPINB3, SERPINB4, SERPINB5, SERPINB6, SERPINB7, SERPINE1, SERTAD4, SESN3, SEZ6L2, SF3A2, SFN, SFRP2, SFRP4, SFRP5, SFTPD, SGCB, SGCE, SGPP2, SH2D3A, SH3BP2, SH3BP4, SH3D19, SH3GL3, SH3RF2, SHANK2, SHC3, SIGLEC7, SIM1, SIX1, SIX4, SKAP2, SLAMF9, SLC11A1, SLC15A1, SLC16A10, SLC16A14, SLC16A4, SLC16A6, SLC17A1, SLC18A2, SLC1A6, SLC22A23, SLC22A3, SLC24A3, SLC24A4, SLC25A37, SLC25A42, SLC26A9, SLC27A2, SLC28A3, SLC2A12, SLC30A10, SLC39A2, SLC46A2, SLC48A1, SLC4A11, SLC4A7, SLC5A1, SLC5A4, SLC60A1, SLC6A14, SLC6A15, SLC6A2, SLC7A8, SLIT3, SLITRK4, SLITRK6, SLPI, SLURP1, SMAD1, SMC4, SMIM5, SMOC2, SMPD3, SNAP23, SNTB1, SNX20, SOCS4, SOSTDC1, SOX10, SOX15, SOX5, SOX7, SOX8, SOX9, SPAG4, SPATA18, SPATA2, SPATS2, SPHK2, SPI1, SPIB, SPINK5, SPINK6, SPINK7, SPINT1, SPINT2, SPOCK2, SPON1, SPP1, SPRED1, SPRR1A, SPRR1B, SPRR2B, SPRR2G, SPRR3, SPRR4, SPRY4, SPTLC3, SPTSSB, SPX, SQSTM1, SRD5A1, SRGAP2, SRSF11, SSTR2, ST6GALNAC1, ST6GALNAC3, ST8SIA4, STAP2, STARD5, STC1, STEAP4, STK17B, STMN2, STOM, STON2, STRBP, STRN3, STX16, STX19, STYK1, SULT1C2, SULT1E1, SULT2B1, SUN3, SUSD4, SV2A, SVEP1, SYCP1, SYMPK, SYNE1, SYS1, SYT1, SYT14, SYTL1, SYTL3, SYTL5, TACC2, TACR1, TACSTD2, TAF1A, TANK, TAOK1, TBC1D22B, TBC1D24, TBC1D31, TBX1, TBX2, TC2N, TCAIM, TCF3, TCHH, TCN1, TCP11L2, TEAD2, TENM2, TENM3, TENM4, TENT5B, TFAP2B, TFAP2C, TFCP2L1, TFDP1, TFEC, TFPI2, TFRC, TGFBR1, TGM1, TGM2, TGM3, THBS2, THRAP3, THRB, THRSP, TIAM1, TIGD4, TIMP4, TINCR, TIPE3, TJP2, TLK1, TLK2, TLR4, TM4SF1, TMC5, TMC6, TMEM154, TMEM177, TMEM184A, TMEM201, TMEM213, TMEM38B, TMEM40, TMEM45A, TMEM45B, TMEM52B, TMEM67, TMEM79, TMOD2, TMPO, TMPRSS11D, TMPRSS11E, TMPRSS13, TMPRSS4, TMSB15B, TMX1, TNC, TNFRSF10B, TNFRSF11B, TNFRSF17, TNFRSF19, TNFSF10, TNN, TNRC6C, TNS4, TONSL, TOP2A, TOP6BL, TOX3, TP53AIP1, TP63, TPD52L1, TPP1, TPPP, TPPP3, TPRG1, TPSAB1, TPSB2, TPTE, TRAF4, TREM1, TREM2, TRIB1, TRIB3, TRIM10, TRIM2, TRIM29, TRIM51, TRIM7, TRIM9, TRMT10A, TRPC1, TRPC6, TRPM1, TRUB1, TSEN15, TSGA10IP, TST, TTC22, TTC9, TTLL7, TUBA4A, TUBB2B, TUFT1, TUG1, TUSC3, TWIST2, TXNRD1, TYRP1, UBE2I, UBE2QL1, UBE2S, UBFD1, UFM1, UGT8, UNC93A, UNKL, USP2, USP25, USP53, USP9Y, UTP23, UTY, VEGFA, VIP, VIPR1, VMO1, VNN2, VPS18, VPS50, VPS53, VPS8, VSIG10L, VSNL1, VSTM4, VXN, WDFY2, WDR59, WFDC12, WFDC5, WIF1, WIPF3, WNK2, WNK4, WNT16, WNT2B, WNT4, WNT5A, WNT5B, WT1, XG, XIAP, XKRX, XPNPEP2, XPNPEP3, XRCC4, XRRA1, YIPF2, YME1L1, YPEL4, YTHDF3, ZBED8, ZBTB10, ZBTB20, ZBTB45, ZBTB7C, ZDHHC11, ZEB2, ZFP42, ZFR, ZFY, ZG16B, ZIC1, ZKSCAN8, ZMYM6, ZNF160, ZNF185, ZNF222, ZNF227, ZNF277, ZNF292, ZNF296, ZNF404, ZNF428, ZNF546, ZNF557, ZNF572, ZNF595, ZNF616, ZNF620, ZNF641, ZNF662, ZNF677, ZNF705G, ZNF749, ZNF750, ZNF777, ZNF780B, ZNF80, ZNF827, ZNF883, ZNRF1
Column: 12916_2017_851_MOESM1_ESM.xls-S15-Unnamed_1

Genes (911): ABCA12, ABLIM1, ACAP1, ACKR1, ACKR4, ACP1, ACP3, ACSBG1, ACSL3, ACSM3, ACSM5, ADAM10, ADAM12, ADAMDEC1, ADAP1, ADCY1, ADCY2, ADIRF, AHNAK, AHNAK2, AKAP7, AKR1B10, AKR1C1, AKR1C3, ALDH2, ALDH3A1, ALDH3A2, ALDH3B2, ALOX12B, ALOX15B, ALOXE3, ANGPTL4, ANGPTL7, ANK3, ANPEP, ANXA10, ANXA9, AOPEP, AP1G2, AP1M2, AP4S1, APBA2, APOBR, AQP1, AQP3, ARFGEF2, ARFRP1, ARG1, ARL14, ARL4D, ASAP3, ASPM, ASS1, ATAD2, ATP13A3, ATP2B1, ATP2C2, ATP6V0A2, ATXN3, AVPR1B, AZGP1, AZIN1, B3GALT4, B4GALT6, BAIAP3, BARD1, BBOX1, BBS7, BCAM, BCAN, BDKRB2, BET1, BICD2, BIRC5, BMP7, BNC1, BRIP1, BTN2A1, BUB1, C17orf75, C1orf116, CA12, CA2, CA6, CALML3, CALML5, CALU, CAPG, CAPN1, CAPZA2, CAVIN1, CBLC, CBX3, CCDC69, CCL18, CCL19, CCL21, CCL22, CCL27, CCN5, CCNA2, CCNB1, CCND1, CCNE2, CCP110, CD164, CD1C, CD1D, CD1E, CD207, CD24, CD38, CD46, CD58, CD9, CDA, CDC27, CDC6, CDCA3, CDCA8, CDCP1, CDH1, CDH13, CDH3, CDHR1, CDK1, CDK10, CDK17, CDKN1C, CDS1, CDSN, CDV3, CDYL, CEACAM6, CEBPA, CEBPD, CENPE, CENPM, CENPN, CEP43, CEP55, CEP97, CERS4, CETP, CFAP410, CFD, CFH, CFP, CHIT1, CHM, CHP2, CIDEA, CITED1, CKS2, CLCA2, CLCA4, CLDN4, CLDN5, CLEC10A, CLIC3, CLMN, CLTB, CLU, CNN1, COBL, COL11A1, COL16A1, COL17A1, COL18A1, COL4A5, COL6A2, COL7A1, COL8A2, COMMD8, COMP, COPA, CORIN, COX7A1, COXFA4L2, CPA3, CPD, CPOX, CR2, CRABP2, CRCT1, CRIP1, CRIPT, CRISPLD2, CRLF1, CRTAC1, CRYBG2, CSRP2, CST6, CST7, CSTA, CTNNBIP1, CTSF, CTSG, CTSV, CWH43, CXADR, CXCL12, CXCL14, CXCL8, CXCR2, CYP26B1, CYP2C19, CYP4B1, CYP4F12, CYP4F2, CYP4F8, CYTL1, DBT, DCBLD2, DCLK2, DCN, DCPH1, DCT, DCUN1D4, DEFB1, DHCR24, DHFR, DHX57, DIO2, DKK3, DLAT, DLGAP5, DMP1, DNAJB4, DNAJB9, DNAJC10, DOK4, DPH5, DPT, DPY19L1, DSC1, DSC2, DSC3, DSG1, DSG3, DSP, DST, DSTYK, DTL, DUOX1, DUSP1, DUSP6, E2F5, E2F8, ECT2, EDEM3, EDN1, EDN3, EFNA1, EFNA3, EFNB2, EFS, EGFR, EHD2, EHF, ELMO3, ELN, ELOA2, ELOVL4, EMC1, EMID1, EMP2, EMX2, ENDOU, ENPP1, ENPP4, EPHA1, EPHA3, EPHA4, EPHB6, EPHX3, EPN1, EPN3, EPPK1, EPS8L1, EPS8L2, ERCC6L, EREG, ERLIN1, ERO1B, EVPL, EXOC5, EXPH5, F13A1, F2RL1, F3, FA2H, FABP4, FABP5, FADS2, FAM107A, FBLN1, FBLN2, FCER1A, FCGBP, FCGRT, FERMT1, FERMT2, FGFBP1, FGFR2, FGFR3, FHOD3, FIRRM, FLG, FLT3LG, FNDC3A, FOSL2, FOXN3, FOXO4, FRY, FRZB, FUT7, FXYD1, FXYD3, FZD10, G3BP2, GABPB1, GABRA2, GADD45B, GALNT6, GART, GAS6, GATA3, GDF15, GEMIN2, GFOD2, GGT5, GJA1, GJB3, GJB5, GK, GLTP, GLUD2, GMPR, GNA13, GNA15, GNAL, GNS, GOLT1B, GPC1, GPM6A, GPN3, GPR143, GPR65, GPR87, GPRC5C, GPT, GPX2, GPX3, GRHL2, GRIA4, GSPT1, GSR, GSTT1, GTSE1, HAL, HCAR3, HCFC1R1, HDGFL3, HEBP2, HGF, HIP1R, HIPK3, HJURP, HLA-DQA1, HLA-DQB2, HLF, HMGA2, HMMR, HOMER2, HOOK1, HOPX, HPGD, HR, HRAS, HS2ST1, HSD11B2, HSD17B1, HSP90B1, HSPA13, HSPB8, HYAL1, ID1, ID4, IFI27, IFRD1, IGF2BP3, IGFBP7, IL13RA2, IL1R2, IL1RAP, IL1RN, IL20RA, IL22RA1, IL26, IL32, IL36RN, IL37, IL4R, IL7R, IMPA2, INAVA, INHBA, INHBB, INVS, IRF6, IRX4, IRX5, ISG20, ITGA4, ITGA7, ITGB3, ITGB4, ITGB8, ITGBL1, ITPR1, IVL, JAG2, JUN, JUND, JUP, KAZN, KCNAB2, KCND3, KCNJ15, KCNK1, KCNK2, KCNK7, KDELR2, KDM4B, KIF18A, KIF1C, KIT, KLF13, KLF4, KLF5, KLHL5, KLK10, KLK11, KLK5, KLK6, KLK7, KLK8, KMT2D, KNTC1, KPLCE, KPNA4, KRT1, KRT10, KRT13, KRT14, KRT15, KRT16, KRT19, KRT2, KRT23, KRT31, KRT33A, KRT5, KRT6A, KRT6B, KRT7, KRT75, KRT8, KRT9, LAD1, LAMA1, LAMA2, LAMA3, LAMA4, LAMB3, LAMC2, LAMC3, LAMP1, LAMP3, LARP4, LBR, LCE2B, LCN2, LGALS2, LGALS8, LGALSL, LIF, LIMK1, LIMK2, LLGL2, LMAN1, LMF1, LMF2, LMNA, LMOD1, LOXL1, LPGAT1, LRP12, LRP3, LSM5, LSR, LTB4R, LTB4R2, LTBP1, LTF, LY6D, LY6G6C, LY96, LYPD1, LYPD3, LYZ, MAD2L1, MAF, MAGEA12, MAGEA6, MAL, MALL, MAOB, MAP4, MAP7, MAPK13, MAPKBP1, MARK2, MAST4, MBP, MCL1, MCM10, ME2, MED13L, MEX3C, MEX3D, MFAP4, MFSD12, MGMT, MICALL1, MINK1, MKLN1, MLANA, MLXIP, MLXIPL, MME, MMP1, MMP17, MMP19, MMP2, MMP28, MMP7, MOB1A, MPHOSPH9, MPZL2, MRE11, MRPL42, MSH6, MSRB2, MT1E, MT1M, MT1X, MTHFD2, MUC1, MYBL1, MYEF2, MYH11, MYL1, MYL9, MYO1D, MYO6, N4BP2L2, NAAA, NCAPD3, NCAPG, NCAPH, NDC80, NDRG1, NDRG2, NDRG4, NEBL, NEDD4L, NEFH, NEK2, NEMP1, NF2, NFATC4, NFKBIA, NFYA, NIBAN1, NMU, NNT, NOD2, NOL3, NOTCH3, NPAS2, NRAS, NRP2, NSG1, NTRK2, NUDT21, NUP155, NUP50, NXPE3, NXT2, NYNRIN, OCA2, OGT, OLFM1, OLFML2A, OLIG2, ORC2, ORC4, OSR2, OTUB2, OVOL2, P2RX1, PAEP, PAK6, PALLD, PALMD, PAPOLA, PARD3, PBK, PBX1, PCLAF, PCSK2, PDCD2, PDE2A, PDIA6, PDLIM1, PDLIM4, PDPN, PDS5A, PDS5B, PDZD2, PDZK1IP1, PEG10, PERP, PEX13, PGK1, PGM3, PHLPP2, PHTF2, PHYHIP, PI3, PID1, PIGO, PIK3R3, PINLYP, PIP, PIP5K1A, PITX1, PKLR, PKP1, PKP3, PLA2G3, PLBD1, PLCB1, PLEC, PLEK2, PLEKHF2, PLEKHG3, PLK4, PLOD2, PLPP3, PLPPR3, PLPPR4, PMEL, POF1B, POLR1F, POPDC3, POU2F3, POU3F1, POU3F3, PPL, PPP1R12A, PPP1R13L, PRDM1, PRDX3, PRELP, PRKACB, PRKAR1A, PRKCA, PRP4K, PRRG4, PRRX2, PRSS12, PRSS2, PRSS3, PRSS53, PRSS8, PSMD11, PSORS1C2, PSPH, PTGDS, PTGFR, PTK6, PTN, PTP4A1, PTPRF, PUS7L, PYCARD, PYGB, QPCT, RAB25, RAB27B, RAB40B, RACGAP1, RAD21L1, RAD51, RAI2, RAPGEFL1, RARRES1, RASAL1, RASGRF1, RBM15, RGS14, RGS5, RHCG, RHEB, RHOD, RIMS3, RNF24, RNF39, RNF43, RNGTT, RORA, RPA3, RPE, RPS11, RPS27L, RPS4Y1, RRM2, RRP12, RRP15, RRP7A, RTCA, RUNX1T1, RUNX3, RXRA, S100A14, S100A2, S100A7, S100A8, S100A9, S100P, SCAMP1, SCD, SCEL, SCGB1D2, SCGB2A2, SCNN1A, SCNN1B, SCUBE2, SDC1, SEC23A, SEC23IP, SELE, SEMA3F, SERPINA10, SERPINA3, SERPINB13, SERPINB2, SERPINB3, SERPINB4, SERPINB5, SERPINB7, SFN, SFRP4, SGCB, SH2D3A, SHCBP1, SIGLEC6, SKA1, SKAP2, SLC10A3, SLC15A1, SLC16A7, SLC20A1, SLC22A1, SLC24A3, SLC26A2, SLC2A5, SLC33A1, SLC38A6, SLC39A14, SLC39A2, SLC5A3, SLC5A4, SLC9A2, SLCO3A1, SLCO4A1, SLIT3, SLPI, SLURP1, SMARCA5, SMC2, SMC4, SMIM8, SMPD3, SNAP23, SORBS2, SORT1, SOSTDC1, SOX15, SOX4, SOX9, SPDL1, SPINK5, SPINT1, SPINT2, SPON1, SPP1, SPRR1A, SPRR1B, SPRR2B, SPRR3, SPTBN2, SRSF1, SSH3, ST14, ST6GAL1, STAP2, STARD5, STC1, STEAP1B, STEAP4, STIP1, STMN2, STXBP6, SULF1, SULT2B1, SUSD4, SVEP1, SYNJ1, SZRD1, TACC2, TACSTD2, TAF1A, TAF5, TBC1D9, TCF3, TENM4, TFAP2B, TFAP2C, TFG, TFPI2, TGM1, TGM2, TGM3, TGM5, THAP1, THBD, TIMP3, TK2, TMEM106B, TMEM106C, TMEM134, TMEM135, TMEM38B, TMEM45A, TMPO, TMPRSS4, TMT1A, TNFRSF10B, TNFSF10, TNIK, TNS4, TOMM22, TOP2A, TOP6BL, TOR1AIP1, TP53AIP1, TP63, TPD52L1, TPPP3, TPSAB1, TPSB2, TRAM1, TRIM23, TRIM29, TRPC1, TSKU, TSN, TST, TUBA4A, TUFT1, TWF1, TYMS, TYRP1, UGT8, UNC5B, UNC93A, USP2, VDR, VEGFA, VNN2, VPS26C, VSNL1, VSTM4, WDHD1, WDR1, WNT4, WNT5A, WSB1, YBX3, YIPF4, ZFP36, ZFP36L2, ZNF185, ZNF205, ZNF385D, ZNF750, ZWILCH
Column: 12916_2017_851_MOESM1_ESM.xls-S16-Unnamed_1

Genes (9): CAB39, COL24A1, GATM, NR0B1, NUDT10, PCDH11Y, SCD5, SORBS1, WIF1
Column: 12916_2017_851_MOESM1_ESM.xls-S17-Unnamed_9

Genes (207): ABLIM1, ACAD9, ACADSB, ADGRL3, ADIRF, AHNAK, AHNAK2, AJUBA, ALDH2, ALDH3A2, ALOX12, ANK3, ANKRD35, ANXA8, AR, ARHGAP23, ASNS, ASPA, ATP13A5, ATP1A2, BBOX1, BCL11A, BCL6, BEX5, BMP7, BSPRY, C14orf132, C19orf33, C1orf21, CA12, CA13, CBX7, CCDC3, CCL27, CD1A, CDC50B, CENPP, CERS3, CGNL1, CNTNAP3, COL24A1, COL4A5, CRYBG3, CRYM, CTNNBIP1, CXCL14, CYP2E1, CYP3A4, CYP3A5, CYP3A7, CYP4B1, DACT2, DDR1, DEFB1, DGCR2, DHCR24, DLG3, DLG5, DMD, DOK4, DOK6, EFNA1, EGFR, ELMOD1, ELN, EMP2, EMX2, ENTREP1, EPCAM, ETS2, EXPH5, FA2H, FBXL16, FBXW7, FCGBP, FERMT1, FGFR2, FGFR3, FOXQ1, FRAT2, FRZB, GABRE, GATM, GDPD2, GPT2, GRHL2, GRHL3, GSTA2, GSTT2, HES5, HLF, HOXA9, IL20RA, IL20RB, IL22RA1, IL37, INHBB, IPPK, IRX3, IRX4, KCNJ13, KCNS3, KDF1, KLF5, KLF8, KLK1, KLK11, KRT15, KRT23, KRT31, KRT77, KRT78, KRTAP4-7, LAD1, LAMB4, LDAF1, LFNG, LGALS7, LIN7B, LNPEP, LONRF1, LRATD2, LRP4, LY6D, LYSMD4, MAGI1, MAPKBP1, MICAL2, MRAP2, MSMB, MSMO1, MYOF, NFIB, NGEF, NHSL3, NMNAT3, NMU, NOP53, NPR3, NPY1R, NTF4, NUAK1, NUDT10, NUDT11, OVOL1, OVOL2, PCDH11Y, PCGF3, PDZD2, PGLYRP4, PIK3C2G, PKIA, PLAGL1, PLEKHA1, PLEKHG5, PON3, PPP1R3C, PSAT1, PTPN21, PTPRF, RAB7B, RALBP1, RGMB, RHBDL2, RIC3, RPRML, RSPH1, RSPO1, RXRA, SCARA5, SCEL, SCGB1D1, SDR16C5, SERPINA12, SLITRK6, STAR, SULT1E1, SYT17, TAC1, TBC1D8, TCEA3, TFAP2B, TMEM125, TMEM132B, TMEM154, TMEM25, TMEM254, TNFRSF25, TP63, TPRG1, TRIM7, TSPAN5, TUBA4A, TUFT1, UGT3A2, VAV3, WFDC5, WIF1, WNT3, WNT4, XKR4, ZNF273, ZNF395, ZNF577, ZNF750, ZSCAN18, ZSCAN4
Column: 12916_2017_851_MOESM1_ESM.xls-S17-Unnamed_10

Genes (15): AHNAK, ALDH2, ALOX12, COL24A1, FOXQ1, FRZB, GRHL2, HLF, HOXA9, OVOL1, PON3, PPP1R3C, SORBS1, TCEA3, TMEM25
Column: 12916_2017_851_MOESM1_ESM.xls-S17-Unnamed_11

Genes (25): CCNL1, CXCL9, EML4, GBP5, GDF15, GZMK, HLA-DMB, HMGN5, IFI27, IL27RA, ISG20, JAML, LGALS2, MIER1, ODF2L, PHLDA2, PLAC8, PNISR, PTPRE, RNASE1, SLC26A4, TRAF3IP3, TTC39A, VMP1, XCL1
Column: 12916_2017_851_MOESM1_ESM.xls-S17-Unnamed_12

Genes (408): A2M, ACOT7, ACSL3, ADAM9, ADAMDEC1, ADAMTS1, ADAMTS4, ADGRA3, ADH7, ADI1, AEBP1, AGPS, AIM2, ALDH1A3, ALG11, ANKS1B, ANXA5, AP1S2, APIP, APOBEC3A, APOC1, APOD, APOLD1, AREG, ARHGAP15, ARHGAP18, ARL1, ARMC9, ARMCX3, ASAH1, ATM, ATP5MG, ATP6V0D2, ATP6V1C1, ATP6V1H, B3GNT2, BCAT1, BCL2A1, BET1, BHLHE41, BIRC2, BMPR2, BRIP1, BRIX1, BST2, BUB1, C14orf39, C1GALT1, C1QA, C1QB, CALU, CAPRIN1, CAPZA2, CBX3, CCDC167, CCDC50, CCDC90B, CCL18, CCN2, CCPG1, CCRL2, CD247, CD28, CD36, CD3D, CD47, CD48, CD53, CD58, CD83, CDC16, CDH19, CENPN, CFLAR, CHMP5, CHST11, CLEC2D, CLEC4E, CLIC4, CNIH3, CNN3, CORO1C, COTL1, CPB2, CPVL, CSGALNACT1, CTHRC1, CTSA, CTSB, CTSL, CTSS, CUL4B, CXCL1, CXCL10, CXCL11, CXCL2, CXCL3, CXCL8, CXCL9, CXCR4, CYB5R4, CYBB, CYCS, CYP4V2, CYRIA, CYTH3, DCDC2, DHFR, DLGAP1, DNASE2B, DNM1L, DONSON, DPY19L1, DRC8, DUSP6, ECHDC1, ECT2, EDNRB, EIF2S1, EIF4A1, ELOVL5, EMILIN2, ENTHD1, EOGT, ERLEC1, ESCO1, FABP5, FAM3C, FCGR2A, FCGR2B, FCGR3A, FCRLA, FDCSP, FLVCR1, FN1, FNDC3B, FSTL5, FTH1, FTL, FUCA2, FYB1, GBP1, GBP5, GDF15, GFOD1, GGH, GJB2, GK, GLRX2, GNLY, GOLT1B, GON7, GPM6B, GPR180, GPR183, GPR34, GPR65, GSDME, GSTO1, GZMA, GZMB, GZMK, H2AZ1, HERC5, HEXB, HEY1, HLA-DPA1, HLA-DQA1, HLA-DQB1, HLA-DRA, HLA-DRB3, HLA-DRB4, HLA-DRB5, HLTF, HMGA2, HNRNPDL, HNRNPLL, HPS3, HRK, HS3ST2, HSD17B11, HSP90AA1, HSPA4, HSPA5, ICAM1, IDO1, IFI16, IFI30, IFI44, IFI44L, IFT81, IGSF6, IKBIP, IKZF1, IL13RA2, IL1B, IL2RA, ITGA1, ITGB3, JAML, KDELR2, KLRC3, KLRD1, KRR1, KRT16, KRT6C, KYNU, LAMA1, LAP3, LAPTM5, LCP2, LDHA, LHFPL2, LIG4, LILRB1, LIPA, LPGAT1, LPL, LPXN, LRP8, LRRFIP1, LUC7L3, LUM, LY96, LYPD1, MAD2L1, MCL1, MELTF, METTL21A, METTL9, MME, MMP12, MMP3, MND1, MNDA, MOCS2, MORF4L1, MPEG1, MRC1, MS4A4A, MS4A6A, MSR1, MTDH, MTERF3, MTPN, MTRES1, MYO10, NAMPT, NBN, NCEH1, NDC80, NDUFAF6, NDUFB5, NEDD4L, NNT, NOX4, NPL, NPM1, NR4A3, NRAS, NT5E, NUF2, OAS3, OPA1, OPN3, OSTC, PACC1, PAIP1, PANX1, PARP9, PBK, PCSK1, PDE4B, PDLIM3, PFN2, PHACTR1, PHLDA1, PHTF1, PHTF2, PIK3R3, PLA2G7, PLAC8, PLCL2, PLEK, PLSCR1, PPM1H, PRAME, PRDX3, PRKD3, PRXL2C, PSMA4, PSMC6, PTGS2, PTP4A2, PTPRC, PUS7L, PZP, RAB1A, RAB27A, RAB31, RABEP1, RAN, RASSF4, RBM26, RBM34, RBMS1, RCN1, RGS1, RGS20, RHOBTB3, RHOQ, RNASE1, RNF166, RPF2, RPRD1A, RRM2, RSAD2, RSF1, RSL24D1, S100A7, S100A8, S100A9, S100B, SAMHD1, SAMSN1, SAP30BP, SAT1, SBDS, SCARB2, SCOC, SDC2, SDCBP, SDSL, SEC24B, SEC24D, SELE, SERPINE2, SGK1, SH2B3, SH3BGRL, SHC1, SLC16A6, SLC20A1, SLC38A6, SLC43A3, SLC7A11, SLC7A5, SLCO2B1, SMARCA5, SMARCE1, SNRPC, SNX10, SOAT1, SOD2, SP110, SPP1, SRP72, SRP9, SRSF10, ST8SIA1, STAT1, STEAP1, STK17A, SUPT3H, SYTL2, TARP, TBC1D8B, TBC1D9, TCEAL9, TCN1, TCP1, TDO2, TFB2M, TFEC, TFRC, THEMIS2, TIMP1, TIPRL, TLR7, TMED5, TMEM140, TMEM14A, TMSB10, TNC, TNFAIP6, TNFRSF21, TNFSF4, TPP1, TRIB2, TSNAX, TXNDC9, UACA, UBD, UBE2V2, UCHL5, UPP1, USP13, USP14, USP18, VCAM1, VMP1, VNN2, VPS54, WIPF1, XAF1, ZBTB1, ZNF146, ZNF697
Column: 12916_2017_851_MOESM1_ESM.xls-S17-Unnamed_13

Paper: PMC5458482 (part 4 of 7)
